Paper: PMC10722656
Gene lists read by software from the paper's tables and supplementary files (Rummagene). Names were converted to human gene symbols, whatever the organism studied; row order is not kept.

Column: 12890_2023_Article_2662.nxml--Gene
Caption: RNA from diaphragm tissues was extracted by an AxyPrep Multisource Total RNA Maxiprep Kit (AP-MX-MS-RNA-**1**)  Primers used in Quantitative RT-qPCR studyANKRD1CHEK2GAPDHMAFbxMMP9MuRF1p21p53Pai1
Genes (6): ANKRD1, FBXO32, GAPDH, TCEAL1, CHEK2, MMP9
